Paper: PMC6139351
Source: Rummagene, which extracts columns of genes from supplementary tables. Genes are given as human symbols even where the study used another organism, and not in the table's order.

Column: fcell-06-00104.nxml--Gene_name
Caption: Finally, RTN**3**  Expression patterns of selective autophagy components linked to hypoxia in various human cancersBNIP3NIXFUNDC1Nbr1ATMPEX2PEX5CCPG1FAM134BSec62RTN3
Genes (9): PEX2, BNIP3L, RETREG1, CCPG1, FUNDC1, BNIP3, PEX5, ATM, RTN3

Column: fcell-06-00104.nxml--Gene_Name
Caption: Finally, RTN**3**  Expression patterns of selective autophagy components linked to hypoxia in various human cancersBNIP3NIXFUNDC1Nbr1ATMPEX2PEX5CCPG1FAM134BSec62RTN3
Genes (5): RETREG1, RTN3, CCPG1, BNIP3, SEC62
